Paper: PMC3581856
Gene lists read by software from the paper's tables and supplementary files (Rummagene). Names were converted to human gene symbols, whatever the organism studied; row order is not kept.

Column: fncel-07-00015.nxml--Abbreviation; fncel-07-00015.pdf-4-2012_Abbreviation
Caption: to cannabinoids (Boucher et al., 2007a,b, 2011; Arnold et al., 2012; Long et al., 201**3**)  Adolescent hippocampal proteomics comparing adolescent Nrg1 HET mice treated with vehicle and THCFLOT1APOA1GPSM2PDCD2NAPEPLDIL-2SSR1CA3VPS25OTOR
Genes (10): CA3, SSR1, GPSM2, APOA1, VPS25, NAPEPLD, FLOT1, PDCD2, OTOR, IL2

Column: fncel-07-00015.pdf-2-Abbreviation
Genes (14): GLOD5, AVEN, GPC6, RGS10, FGF14, STX7, STX1A, DCTN2, GALP, SPARC, TPH1, PDE1A, PSPH, TNIP2
